Gene lists read by software from the paper's tables and supplementary files (Rummagene). Names were converted to human gene symbols, whatever the organism studied; row order is not kept.

Genes (30): CD38, PCLAF, MKI67, CCR5, MCM4, IL32, FOXP3, PCNA, CTLA4, CD28, HMMR, DUSP4, ADA, PDIA6, TYMS, GAPDH, AURKB, TRIB2, CD27, F5, NINJ2, MCM2, UBE2C, PTTG2, ICOS, FAS, TOP2A, ANXA5, CXCR3, TIGIT
Column: 41540_2025_549_MOESM3_ESM.xlsx-PBMC_Prolif_lymph-gene

Genes (29): CD6, CD27, PASK, ICOS, CHI3L2, RIPOR2, IL4R, CD28, BACH2, LEF1, GIMAP2, CD4, IKZF1, SELL, FYB1, TXK, BCL2, IL23R, CD3E, LAT, TRIB2, TRAT1, MYC, BCL11B, CCR7, IL7R, GIMAP5, PIK3IP1, TCF7
Column: 41540_2025_549_MOESM3_ESM.xlsx-PBMC_CD4_T_naive_TRBC2-gene

Genes (30): CD27, MYC, BCL2, SELL, TCF7, FYB1, NCOR2, GIMAP5, TXK, GIMAP2, CD5, LAT, RIPOR2, CD6, PIK3IP1, IKZF1, BIRC3, TRIB2, IL4R, PASK, TNFSF8, IL23R, IL7R, CD4, LEF1, ICOS, CCR7, BCL11B, TRAT1, CD28
Column: 41540_2025_549_MOESM3_ESM.xlsx-PBMC_CD4_T_naive-gene

Genes (28): NCR3, CD244, GZMH, CCR5, GZMA, CD160, GNLY, TIGIT, GZMB, KLRG1, NKG7, CST7, LAG3, KLRC3, B3GAT1, CCL5, LAIR2, CXCR2, KLRC1, FASLG, IKZF2, PRF1, KLRC4, CD8A, CTSW, KIR2DL1, CXCR6, KLRF1
Column: 41540_2025_549_MOESM3_ESM.xlsx-PBMC_CD4_EM-gene

Genes (28): TNF, TBX21, LAIR2, CCL5, ADA, ITGAM, CCR5, CST7, RORA, IFNG, CD6, LGALS1, CMKLR1, ZNF683, IL18RAP, KLRG1, GNLY, GZMB, CCL4, LAG3, B3GAT1, GZMA, CD52, CX3CR1, GZMH, NKG7, APOBEC3G, PRF1
Column: 41540_2025_549_MOESM3_ESM.xlsx-PBMC_CD4_TEM-gene

Genes (29): CD27, FYB1, CD4, LEF1, TIGIT, NCOR2, BCL11B, DUSP4, CD5, ICOS, TRIB2, BTG1, GIMAP5, CXCR4, JUNB, RGS1, FOXP3, CD28, JUN, PIK3IP1, CD69, PASK, IL2RA, CTLA4, BIRC3, CCR7, TRAT1, LAT, CXCR3
Column: 41540_2025_549_MOESM3_ESM.xlsx-PBMC_Treg-gene

Genes (29): SELL, TXK, NT5E, TNFSF8, PASK, GIMAP5, PIK3IP1, CXCR4, IL7R, BCL11B, CD8A, GIMAP2, CD8B, BACH2, LCK, NCOR2, BTG1, KLRK1, CD27, TSPAN32, LEF1, CD3E, CD3D, RIPOR2, CD48, MYC, LAT, YBX3, CCR7
Column: 41540_2025_549_MOESM3_ESM.xlsx-PBMC_CD8_T_naive-gene

Genes (27): CD8B, TBX21, GZMA, ZNF683, CD8A, IFNG, CD160, IL2RB, CTSW, LAG3, DUSP2, CCR5, RUNX3, GZMK, NKG7, APOBEC3G, CD244, TIGIT, CCL5, GNLY, GZMH, CCL4, KLRK1, KLRG1, PRF1, CST7, KLRC4
Column: 41540_2025_549_MOESM3_ESM.xlsx-PBMC_CD8_TEM-gene

Genes (29): FCGR3A, KIR2DL1, IKZF2, CCL5, LAG3, KLRG1, CTSW, TBX21, IFNG, TIGIT, CD160, NCR3, IL2RB, GNLY, KLRC1, CD8A, GZMA, PRF1, GZMH, KLRC3, KLRC4, KLRK1, GZMB, CX3CR1, KLRF1, CST7, NKG7, CCL4, CD244
Column: 41540_2025_549_MOESM3_ESM.xlsx-PBMC_iNKT-gene

Genes (30): CD2, ARL4C, JUN, IL7R, NCOR2, CD52, FOSB, DUSP4, CCL5, CD4, F13A1, CXCR4, GZMK, CD6, LAT, CD69, S100A10, IL32, DUSP2, EGR1, TNF, TRAT1, CD28, PRDM1, HLA-A, CD5, JUNB, BTG1, CXCR3, FYN
Column: 41540_2025_549_MOESM3_ESM.xlsx-PBMC_MAIT_T-gene

Genes (25): CXCR5, HLA-DQB1, CD74, CD22, IL6, IL4R, CD200, HLA-DRA, BTLA, VPREB3, PAX5, MZB1, CR2, NIBAN3, CD24, CD79B, POU2AF1, CD40, CD72, TCL1A, BLNK, IRF8, FCER2, CD79A, MS4A1
Column: 41540_2025_549_MOESM3_ESM.xlsx-PBMC_B_naive-gene

Genes (24): VPREB3, IRF8, LY86, JCHAIN, CD79A, CD74, MZB1, CD40, TNFRSF13C, CD70, BLNK, HLA-DRA, HLA-DQB1, MS4A1, EBF1, CD24, PAX5, HLA-DMA, POU2AF1, CXCR5, CD79B, CD22, NIBAN3, NT5E
Column: 41540_2025_549_MOESM3_ESM.xlsx-PBMC_B_memory-gene

Genes (22): JUNB, JCHAIN, CD48, PDIA6, CD27, MCM2, PCLAF, GAPDH, TYMS, BLNK, IRF4, PDIA4, MCM4, MZB1, AURKB, CD79A, GIMAP2, XBP1, CD38, TMEM97, POU2AF1, TNFRSF17
Column: 41540_2025_549_MOESM3_ESM.xlsx-PBMC_Plasma_cell-gene

Genes (28): KLRG1, CMKLR1, KLRC4, CD160, TIGIT, CTSW, CCL4, NKG7, KIR2DL1, GZMH, IKZF2, NCR3, IFNG, B3GAT1, GZMB, CD244, KLRK1, GNLY, LAIR2, GZMA, TBX21, CST7, LAG3, CCL5, FCGR3A, KLRC3, PRF1, KLRF1
Column: 41540_2025_549_MOESM3_ESM.xlsx-PBMC_gdT_non_Vd2-gene

Genes (28): IFITM2, ITGA4, XBP1, ZNF683, TBX21, B3GAT1, KLRK1, TSPAN32, GAPDH, GZMK, KLRG1, GZMH, ITGB2, IFNG, CD244, CD5, GZMA, PRDM1, CD48, KLRC1, NKG7, VPS28, GNLY, IL18RAP, IL32, RUNX3, IL2RB, ARL4C
Column: 41540_2025_549_MOESM3_ESM.xlsx-PBMC_gdT_Vd2-gene

Genes (28): IL18RAP, GZMB, KLRC3, GZMH, KLRC1, KLRK1, GNLY, CST7, FCGR3A, GZMA, NKG7, KLRC4, TBX21, KLRB1, NCR3, KLRF1, CTSW, KIR2DL1, CD160, PRF1, ITGAX, B3GAT1, IL2RB, LAIR2, CCL5, CD244, CX3CR1, HAVCR2
Column: 41540_2025_549_MOESM3_ESM.xlsx-PBMC_NK-gene

Genes (30): KCNE3, TREM1, IL1B, CD163, CLEC4D, IL1RN, CLEC4E, F13A1, FCN1, S100A9, TGFBI, RNASE2, TLR2, CXCL2, AQP9, TNFSF13, SLC7A7, RNASE6, THBS1, QPCT, CD36, S100A12, CXCL8, NAMPT, CD33, MGST1, FCER1G, CD14, VNN2, TNFSF13B
Column: 41540_2025_549_MOESM3_ESM.xlsx-PBMC_CD14MnS100A-gene

Genes (30): SLC7A7, VEGFA, CD163, CLEC4E, CLEC10A, HLA-DPA1, HLA-DMA, CD36, HLA-DRA, LGALS3, F13A1, IL1B, HLA-DQB1, CD33, CXCL16, IER3, LY86, CD14, LILRB4, TNFSF13B, TNFSF13, CCL3, RNASE6, KCNE3, FCER1G, TLR2, CD86, TREM1, FCN1, TGFBI
Column: 41540_2025_549_MOESM3_ESM.xlsx-PBMC_CD14MnMHC2-gene

Genes (30): BCL2A1, GAB2, IFITM3, PIK3AP1, TNFSF10, HLA-DPA1, KCNE3, TLR8, FCER1G, CD86, ADGRE1, LYN, CX3CR1, LGALS9, CD79B, VSIR, TNFRSF8, HLA-DRA, IL3RA, SLC7A7, C1QA, AIM2, TLR7, FCGR3A, CXCL16, ANXA5, PTGDR2, C1QB, ITGAX, VMO1
Column: 41540_2025_549_MOESM3_ESM.xlsx-PBMC_CD16_Mn-gene

Genes (30): HLA-DRA, CXCL3, HLA-DQB1, LAP3, HLA-DMA, CD1C, CPA3, CD1B, CLEC10A, HLA-DPA1, F13A1, ITGAX, VSIG4, RNASE6, CD33, LILRB4, ENTPD1, CD86, FCER1A, FLT3, KIT, CD1A, IL18, CD74, FOSL1, GAB2, CD34, VEGFA, IL1R2, LY86
Column: 41540_2025_549_MOESM3_ESM.xlsx-PBMC_mDC-gene

Genes (29): IL3RA, CCR10, NIBAN3, TCF4, IRF4, BLNK, GZMB, IL18, TLR7, CD34, FLT3, CXCR3, MME, NRP1, TCL1A, HLA-DRA, FCER1A, MZB1, HLA-DMA, RNASE6, THBD, IRF8, GAB2, RGS1, CD74, LILRB4, TLR9, JCHAIN, TGFBI
Column: 41540_2025_549_MOESM3_ESM.xlsx-PBMC_pDC-gene

Genes (29): IL7R, FYB1, GIMAP5, MYC, IL4R, SELL, CCR7, CD6, TNFSF8, PIK3IP1, GIMAP2, BCL11B, XBP1, LAT, ARL4C, LEF1, CD28, CD27, IKZF1, PASK, NCOR2, TRIB2, RIPOR2, CD5, LAMP1, CD4, CD48, IL23R, CD52
Column: 41540_2025_549_MOESM3_ESM.xlsx-Tissue_CD4_T_naive-gene

Genes (30): FYB1, CD5, BTG1, CCR7, KLRB1, IL7R, CD52, CD3E, PIK3IP1, ICOS, CD2, NCOR2, CD4, GZMK, CD28, CD44, DUSP2, PASK, LCK, CD48, DUSP1, RUNX3, JUN, FOSB, CD6, RGS1, ARL4C, CD3D, CXCR4, S100A10
Column: 41540_2025_549_MOESM3_ESM.xlsx-Tissue_CD4_TEM-gene

Genes (30): KLRB1, PRDM1, CCR5, TIGIT, ZBED2, TNFSF8, CD6, PDIA6, ENTPD1, FAS, STAT5A, CXCL13, CD3G, CTLA4, ICOS, CXCR6, HAVCR2, NINJ2, GAPDH, IFNG, PTTG2, TNFSF10, TNFRSF25, CBLB, ANXA5, TGFBI, BTLA, TRAT1, DUSP4, CD4
Column: 41540_2025_549_MOESM3_ESM.xlsx-Tissue_T_fh-gene

Genes (28): CD8A, CST7, DUSP2, CD8B, RUNX3, CD63, PIK3AP1, GZMB, PRF1, ZNF683, CTSW, SELPLG, KLRK1, HLA-A, LAG3, CCR5, GZMH, NKG7, YBX3, TBX21, GNLY, TIGIT, CCND2, DUSP4, GZMA, GZMK, APOBEC3G, CCL5
Column: 41540_2025_549_MOESM3_ESM.xlsx-Tissue_CD8_TEM-gene

Genes (30): CCL3, PTPRC, LAMP1, CD52, CD69, IFNG, BTG1, DUSP1, LGALS1, GZMK, FOSB, EGR1, HLA-A, CD44, IFITM2, APOBEC3G, S100A10, VPS28, RGS1, CCL5, IL32, GZMA, IL23R, CD3E, CCL4, TNF, CXCR4, GAPDH, NKG7, FYN
Column: 41540_2025_549_MOESM3_ESM.xlsx-Tissue_NKT-gene

Genes (28): KLRF1, APOBEC3G, LAT2, CD244, LGALS1, GZMH, KIR2DL1, GZMB, HAVCR2, CD300A, KLRK1, PIK3AP1, FCGR3A, ZNF683, FCER1G, CD7, CD63, TBX21, KLRC1, GNLY, NKG7, KLRC3, CST7, GZMA, CCL5, PRF1, IL2RB, CTSW
Column: 41540_2025_549_MOESM3_ESM.xlsx-Tissue_NK-gene

Genes (24): HLA-DPA1, TNFRSF13C, CD24, PAX5, CD40, LY86, CD22, MS4A1, HLA-DRA, NT5E, HLA-DQB1, CD74, CXCR5, LYN, FCER2, HLA-DMA, LAT2, BLNK, CR2, CD79A, POU2AF1, VPREB3, CD79B, IRF8
Column: 41540_2025_549_MOESM3_ESM.xlsx-B_naive-gene

Genes (24): IRF8, CD24, CD70, CD37, HLA-DMA, JCHAIN, POU2AF1, EGR3, BCL2A1, HLA-DQB1, CD22, HLA-DRA, CD79A, LYN, ITGAM, CD74, CD79B, HLA-DPA1, PAX5, LY86, VPREB3, CD40, CXCR5, MS4A1
Column: 41540_2025_549_MOESM3_ESM.xlsx-B_memory-gene

Genes (30): CD33, CXCL5, LILRB4, MGST1, FN1, TGFBI, CXCL10, IL1RN, C1QB, CLEC4D, IL3RA, CXCL3, IL1B, ITGAX, CD163, CXCL2, VEGFA, IL18, C1QA, CLEC4E, CXCL8, CXCL9, CCL2, CD86, VSIG4, AQP9, CD36, THBD, CLEC10A, RNASE6
Column: 41540_2025_549_MOESM3_ESM.xlsx-Macrophages-gene

Genes (8): CCL5, GZMA, IL18RAP, CCL4, DUSP2, KLRG1, NCR3, CD8A
Column: 41540_2025_549_MOESM4_ESM.xlsx-MAIT_cells-geneID

Genes (10): CD69, PRDM1, BAX, BTG1, FOSB, JUN, CD44, PIK3IP1, HLA-A, DUSP2
Column: 41540_2025_549_MOESM6_ESM.xlsx-Naive_TRBC2_CD4-Unnamed_6

Genes (31): IKZF1, PIK3IP1, CXCR4, DUSP2, FOSB, NCOR2, CD52, CCR7, CD27, DUSP1, RUNX3, SELPLG, EGR1, PCNA, LGALS9, IL7R, LAT, ARL4C, LCK, FOXO1, FTH1, TNFSF10, JUN, RGS1, CD48, IFITM2, CD69, JUNB, CD37, GIMAP5, CCND2
Column: 41540_2025_549_MOESM6_ESM.xlsx-Naive_TRBC2_CD4-Unnamed_15

Genes (15): DUSP2, FOSB, EGR1, CD27, ARL4C, CXCR4, PIK3IP1, PRDM1, DUSP1, JUNB, RGS1, BAX, JUN, CD44, PCNA
Column: 41540_2025_549_MOESM6_ESM.xlsx-Naive_TRBC2_CD4-Unnamed_24

Genes (12): PRDM1, TNF, DOCK8, FOSB, CD69, NCOR2, HLA-A, BTG1, CXCR4, EGR1, BAX, CD48
Column: 41540_2025_549_MOESM6_ESM.xlsx-Naive_CD4-Unnamed_6

Genes (22): PIK3IP1, JUNB, CD48, TNFSF10, ARL4C, LAT, PASK, CCR7, RGS1, CD37, RUNX3, CD69, FOSB, DUSP2, PCNA, MYO18A, IL7R, JUN, GIMAP5, DUSP1, EGR1, CXCR4
Column: 41540_2025_549_MOESM6_ESM.xlsx-Naive_CD4-Unnamed_15

Genes (17): TNF, CD52, JUN, FOSB, ARL4C, JUNB, RGS1, IL7R, CD48, CXCR4, PIK3IP1, DUSP1, TNFSF10, CD69, BAX, EGR1, DUSP2
Column: 41540_2025_549_MOESM6_ESM.xlsx-Naive_CD4-Unnamed_24

Genes (11): JUN, ARL4C, SELPLG, FOSB, DUSP2, CXCR4, BAX, CD69, BIN2, TNF, HLA-A
Column: 41540_2025_549_MOESM6_ESM.xlsx-CD4_TEM-Unnamed_6

Genes (54): CD5, PCNA, DOCK8, CD44, BTG1, BIN2, FOSB, FTH1, DUSP2, GZMA, ATF6B, RUNX3, CD37, GZMK, LAP3, NCOR2, PRDM1, CD69, LGALS9, LCK, DUSP1, FYB1, TNFSF10, CD300A, APOBEC3G, STAT4, PTPRC, JUN, STAT3, ANXA5, TRIB2, STAT5A, CXCR4, LAT, CD27, CD52, EGR1, PIK3IP1, LAMP1, CD74, CCND2, IKZF1, ITGA4, BCL11B, SELPLG, TRAT1, ARL4C, RGS1, LEF1, CD2, JUNB, GIMAP5, CXCR3, FYN
Column: 41540_2025_549_MOESM6_ESM.xlsx-CD4_TEM-Unnamed_15

Genes (25): IKZF1, CXCR3, EGR1, CD44, DUSP1, JUN, CD52, CD48, ARL4C, PTPRC, TNF, PCNA, PIK3IP1, BTG1, DUSP2, STAT4, CXCR4, BCL11B, RGS1, TNFSF10, SELPLG, FOSB, BAX, JUNB, CD4
Column: 41540_2025_549_MOESM6_ESM.xlsx-CD4_TEM-Unnamed_24

Genes (9): CXCR4, RGS1, BAX, JUNB, PIK3IP1, PRDM1, SELPLG, CD69, FOSB
Column: 41540_2025_549_MOESM6_ESM.xlsx-Tregs-Unnamed_6

Genes (17): RGS1, CTLA4, BAX, PCNA, ARL4C, JUNB, DUSP2, STAT1, CXCR4, LEF1, APOBEC3G, JUN, DUSP1, CD52, CD69, FOSB, EGR1
Column: 41540_2025_549_MOESM6_ESM.xlsx-Tregs-Unnamed_15

Genes (14): CXCR4, RGS1, PIK3IP1, DUSP1, ARL4C, CD52, FOSB, JUN, SELPLG, PCNA, DUSP2, CD69, JUNB, STAT1
Column: 41540_2025_549_MOESM6_ESM.xlsx-Tregs-Unnamed_24

Genes (8): HLA-A, IFNG, BAX, TNF, FOSB, CXCR4, ARL4C, CCL3
Column: 41540_2025_549_MOESM6_ESM.xlsx-NK-Unnamed_6

Genes (35): JUN, FYN, CD244, JUNB, FOSB, RUNX3, RPN2, PRF1, GIMAP5, IFNG, CST7, IFITM2, FCER1G, IKZF1, CD69, CD38, ARL4C, TBX21, DUSP1, CD3E, IL2RB, PIK3IP1, RGS1, BTG1, LGALS9, DUSP2, CTSW, LIPA, IL12RB1, FCGR3A, CXCR4, PIK3AP1, GZMA, NKG7, IFNGR1
Column: 41540_2025_549_MOESM6_ESM.xlsx-NK-Unnamed_15

Genes (21): IFNG, PRF1, EGR1, ARL4C, CD38, DUSP2, JUNB, CCL4, BTG1, DUSP1, ITGA4, IL2RB, TNF, RPN2, CX3CR1, FCGR3A, GZMA, RUNX3, FOSB, CXCR4, TBX21
Column: 41540_2025_549_MOESM6_ESM.xlsx-NK-Unnamed_24

Genes (19): FTH1, NAMPT, CXCR4, FCGR3A, APOBEC3G, FOSB, CD63, VNN2, CCL4, ADA, BTG1, FCN1, SELL, VEGFA, HLA-A, CD163, TNF, DUSP1, ITGB2
Column: 41540_2025_549_MOESM6_ESM.xlsx-CD14MnMHC-Unnamed_6

Genes (69): IKZF1, BCL2A1, FOSB, FCGR3A, TNFSF13B, PIK3AP1, CD300A, LGALS9, DUSP1, DOCK8, CD86, S100A10, TNF, CX3CR1, STAT3, CD40, APOBEC3G, CXCL16, CD36, FTH1, BCL6, RNASE2, FYB1, TLR8, IFITM3, CTSD, CD69, EGR1, SELL, YBX3, JUN, CASP5, CCR2, LAMP1, STAT5A, ARL4C, TREM1, LAP3, RUNX3, CCL3, FCN1, IL15RA, IER3, CXCL8, ITGB2, LIPA, LAT2, CD44, IFITM2, LYN, STAT1, IRF8, IL1RN, LILRB4, IL1B, ITGA4, CLEC10A, NAMPT, CD63, TNFSF10, RGS1, BTG1, HLA-DPA1, JUNB, ANXA5, PDIA6, GIMAP5, LGALS1, GIMAP2
Column: 41540_2025_549_MOESM6_ESM.xlsx-CD14MnMHC-Unnamed_15

Genes (35): IFITM3, RNASE2, FOSB, LGALS9, CLEC10A, CCR2, RGS1, ARL4C, FCN1, CCL4, FCGR3A, NAMPT, TLR8, CCL3, FTH1, HLA-DPA1, CD163, HLA-A, DUSP2, SELL, CD63, JUNB, CD14, TNF, JUN, IER3, CX3CR1, IL1B, CXCL8, CXCR4, CXCL16, ADA, IFITM2, LYN, CD300A
Column: 41540_2025_549_MOESM6_ESM.xlsx-CD14MnMHC-Unnamed_24

Genes (91): BCL6, CD300A, SELPLG, LGALS9, IRF8, BTG1, YBX3, LGALS3, AQP9, MGST1, LIPA, ARL4C, IER3, VNN2, CTSD, IFNGR1, CD33, NAMPT, ITGAM, PIK3AP1, LAP3, S100A10, IL1B, S100A9, GAPDH, VEGFA, VPS28, ANXA5, CCR1, CXCR4, CD36, NCOR2, SELL, JUNB, DUSP2, LAT2, RIPOR2, TNFSF13B, TLR2, LAMP1, ITGB2, CLEC4E, CXCL2, S100A12, CD63, PIK3IP1, FCN1, CD74, KCNE3, TNFSF10, TREM1, CASP5, RGS1, GNAI2, HLA-DRA, HLA-A, CD52, IFITM3, DUSP1, HAVCR2, CCR2, LGALS1, HLA-DQB1, ICAM1, IL32, CCL3, LYN, CD163, TNFSF13, HLA-DPA1, IL1RN, TGFBI, LILRB4, FOSB, FCER1G, CD69, CD14, SLC7A7, BCL2A1, CLEC4D, RNASE6, CXCL16, HLA-DMA, LY86, CD86, RUNX3, FTH1, ITGAX, CCL5, VSIR, CXCL8
Column: 41540_2025_549_MOESM6_ESM.xlsx-CD14MnS100A-Unnamed_6

Genes (109): CD36, CCR2, BCL6, FCGR3A, CASP5, IRF8, TNFSF13B, CD33, PDIA6, CD48, STAT1, S100A10, PIK3IP1, IER3, TNFSF10, IL1RN, PIK3AP1, LAMP1, GNAI2, BCL2A1, NCOR2, LYN, CD52, HLA-A, CTSD, F5, TLR8, IL18, YBX3, BTG1, ANXA5, JUNB, TNFSF13, NAMPT, IL1B, BAX, CD4, CX3CR1, FCER1G, TLR2, S100A12, AQP9, CD37, IFNGR1, HAVCR2, ADGRE1, S100A9, HLA-DMA, FOSB, JUN, APOBEC3G, IL15, VSIR, LGALS9, CD14, ENTPD1, FYN, CD44, TGFBI, SLC25A37, CLEC4E, SLC7A7, STAT3, ITGAX, CD244, ITGB2, RGS1, CXCL8, GAB2, CD74, RNASE2, HLA-DPA1, LGALS3, SELPLG, HLA-DRA, CD300A, CXCL16, DUSP1, TNF, CCL3, CCL5, LAT2, FTH1, VNN2, FYB1, IL32, IL4R, CD86, QPCT, ATF6B, RIPOR2, LAP3, KCNE3, MGST1, CD63, FCN1, RNASE6, BIN2, LGALS1, TREM1, SELL, GAPDH, LIPA, STAT5A, ITGAM, GIMAP2, CLEC4D, LILRB4, HLA-DQB1
Column: 41540_2025_549_MOESM6_ESM.xlsx-CD14MnS100A-Unnamed_15

Genes (56): FYN, DUSP2, LY86, GNAI2, RNASE2, ITGAX, CCR2, FCN1, JUN, DUSP1, IFITM2, PIK3AP1, IFITM3, S100A9, CD63, VEGFA, SLC7A7, RGS1, CD14, LYN, HLA-A, ARL4C, BAX, CD69, CCL3, NAMPT, CLEC4D, CXCR4, TLR8, CXCL8, CTSD, FCER1G, HLA-DQB1, ANXA5, VSIR, SELL, LGALS1, IL32, TGFBI, FOSB, ITGB2, CD74, IER3, TNFSF13, FYB1, HLA-DRA, TNFSF13B, FTH1, CXCL2, NCOR2, JUNB, TNFSF10, ICAM1, CD44, S100A12, CD36
Column: 41540_2025_549_MOESM6_ESM.xlsx-CD14MnS100A-Unnamed_24

Genes (9): RGS1, PIK3IP1, CXCR4, HLA-A, KDELR1, JUNB, DUSP1, JUN, PCNA
Column: 41540_2025_549_MOESM7_ESM.xlsx-Treg_NRvsR-geneID

Genes (35): TBX21, PRF1, GZMH, NKG7, JUN, JUNB, CD48, CD5, CST7, GZMK, CCL5, BTLA, CD6, FOXP3, IL7R, FOSB, IL32, IFNG, CD69, ZNF683, DUSP1, EGR1, PCNA, CXCR4, BTG1, GIMAP5, GNLY, GZMB, NCOR2, RUNX3, RGS1, QPCT, IFITM3, B3GAT1, ARL4C
Column: 41540_2025_549_MOESM8_ESM.xlsx-PBMC_CD8_TEM-Unnamed_6

Genes (304): CD44, TGFBI, GNAI2, RUNX3, TSPAN32, KLRK1, MZB1, BCL11B, CD3G, KLRF1, LAMP1, DUSP2, B3GAT1, VEGFA, EGR1, HLA-DMA, NAMPT, CXCL3, CCR2, LYN, MCM4, NCOR2, FASLG, TNFSF13, KLRC3, JUN, CXCR6, CD48, KLRB1, TMEM97, QPCT, PRF1, STAT5A, KLRG1, IKZF2, LAT, XBP1, CCL20, BLNK, LILRB4, S100A10, IL23R, TCF4, FUT4, LTB, ITGB2, GAB2, IL18, CD8B, IL6, CXCL13, RORC, F13A1, CD63, GIMAP2, TNFSF14, IFNG, TNFSF13B, SLC25A37, LAG3, BIRC3, MYO18A, TLR2, CST7, IL2RB, PCLAF, F5, CD200, CTSD, RGS1, FYN, CD37, CD7, CD5, CXCL8, ITGAX, CLEC10A, CTLA4, ITGA4, SELPLG, GIMAP5, FYB1, CD69, PDCD1, ICOS, CD70, S100A12, THBS1, TBX21, FOSL1, PAX5, CD160, LAP3, ICAM1, VNN2, CD3D, MCM2, HMMR, STAT1, LGALS3, TOP2A, CD300A, LEF1, VSIR, LTA, CD4, GZMA, AQP9, NKG7, CCL5, RIPOR2, ANXA5, CD27, CCR7, LCK, FOXP1, STAT6, TGFB3, CD14, DPP4, YBX3, CD74, IL15, CCR5, PIK3IP1, SELL, FCER2, CD244, CD36, KDELR1, LAMP3, CD24, KLRC4, TIGIT, UBE2C, CD274, CD163, IL21, HLA-DQB1, IKZF1, TCL1A, IL12RB1, STAT3, PIK3AP1, TREM1, FOXP3, JUNB, BTG1, CR2, BACH2, CXCR4, ITGAE, CD9, TNFRSF25, ZBTB16, IL4R, IL1RN, FCN1, FTH1, IL12RB2, EGR3, IL7R, CD86, CBLB, IL2RA, ALAS2, JCHAIN, CD3E, RNASE2, CD6, IFITM2, FAS, CD38, CD8A, HLA-DPA1, CX3CR1, CD33, DUSP4, S100A9, IRF4, FOXO1, CCL3, GNLY, FOSB, ITGAM, BIN2, CD2, ADGRG3, TNFSF10, CXCL2, PDIA6, AURKB, TXK, CD79A, RORA, CTSW, TNFRSF4, CCND2, MYC, BCL6, IFITM3, IL1B, ATF6B, ADA, CD22, LAT2, LIPA, TNFRSF17, KLRC1, BCL2A1, IL15RA, SLC7A7, HLA-DRA, CNOT2, CCR4, LGALS1, RNASE6, TGFB1, ADGRE1, IRF8, PTPRC, LRRC32, IL18RAP, NCR3, CD247, TRAT1, CD40, POU2AF1, VPS28, CCR8, APOBEC3G, GZMB, GAPDH, FCER1G, DOCK8, CD72, TNFRSF8, ZNF683, CXCL10, TNFSF8, IL2, CHI3L2, TNF, HLA-A, NT5E, CXCR3, IL32, CD52, CSF2, LAIR2, IER3, HAVCR2, CLEC4E, NINJ2, PCNA, PRDM1, TLR9, IL18R1, C1QB, CASP5, GZMK, PASK, TRIB2, LGALS9, STAT4, CXCL16, RPN2, BAX, CD80, CD28, PSEN1, IL1R2, MS4A1, PDIA4, CXCR5, BTLA, CD79B, IL12A, CCR1, MGST1, TYMS, GZMH, FN1, ARL4C, TCF7, IGBP1, CXCL5, EBF1, ZBED2, VSIG4, DUSP1, ZAP70, IFNGR1, AIM2, VPREB3, KIR2DL1, FCGR3A, PTTG2, CCL4, LY86, ENTPD1, BCL2, TNFRSF13C, SNCA
Column: 41540_2025_549_MOESM8_ESM.xlsx-Tissue_CD8_TEM-Unnamed_6

Genes (25): MCM4, CD300A, MYO18A, CD48, IKZF1, IFITM3, PTPRC, SLC7A7, ADA, LYN, ADGRE1, PTGDR2, FCGR3A, ITGAX, CX3CR1, CD37, TNFRSF8, CD79B, IL3RA, FCER1G, LTA, IFITM2, BIRC3, PIK3AP1, C1QA
Column: 41540_2025_549_MOESM9_ESM.xlsx-Mn-M1-gene_name

Genes (25): IL12RB1, RIPOR2, GIMAP2, SELPLG, VSIR, LGALS9, LAP3, PCNA, BIN2, STAT5A, TLR8, IL15, IFNGR1, TNFSF10, ATF6B, CASP5, FYB1, ANXA5, IL15RA, GIMAP5, TLR7, STAT1, DOCK8, APOBEC3G, LILRB4
Column: 41540_2025_549_MOESM9_ESM.xlsx-Mn-M2-gene_name

Genes (53): S100A10, ITGAE, ITGAM, CTSD, CD36, CLEC4E, TREM1, IL4R, CMTM2, CXCL1, S100A12, IL1RN, CLEC4D, LGALS3, TNFSF8, TLR2, CXCR2, CD63, BCL6, CD44, CD14, CCR1, TGFBI, SNCA, S100A9, ENTPD1, CCR2, MGST1, SLC25A37, KDELR1, QPCT, CD33, AQP9, F13A1, BPI, FCN1, GAPDH, IL18, F5, IER3, ZBTB16, TNFSF13B, FLT3, SELL, VNN2, RNASE6, LAT2, ITGB2, TNFSF13, CD163, FYN, THBS1, RNASE2
Column: 41540_2025_549_MOESM9_ESM.xlsx-Mn-M3-gene_name

Genes (20): CMKLR1, HLA-DPA1, RUNX3, CD40, CLEC10A, ARL4C, HLA-DRA, VSIG4, CCR5, IRF8, CD38, CD74, LIPA, ITGA4, YBX3, CD4, HLA-DQB1, BLNK, RGS1, HLA-DMA
Column: 41540_2025_549_MOESM9_ESM.xlsx-Mn-M4-gene_name

Genes (21): CD9, ICAM1, THBD, DUSP2, FTH1, CXCL2, PRDM1, NAMPT, CCL3, EGR3, IL1B, FOSL1, CCL4, BCL2A1, TGFB1, CXCL16, VEGFA, FCER2, XBP1, GNAI2, TNF
Column: 41540_2025_549_MOESM9_ESM.xlsx-Mn-M5-gene_name

Paper: PMC12234831
